Paper: PMC7404048
Gene lists read by software from the paper's tables and supplementary files (Rummagene). Names were converted to human gene symbols, whatever the organism studied; row order is not kept.

Column: ijms-21-04934.nxml--GeneSymbol
Caption: was reported to promote cancer progression and metastasis in many cancers, including SCLC [27,28,29,30] (**Table 1**)  List of the 19 genes with higher expression at metastatic sites than at orthotopic sites (p < 0.01, fold change >4) in the model. Comparison of the gene expression profiles of the three orthotopic tumors and four metastatic tumors revealed 21 probes with higher expression at metastatic sites than at orthotopic sites. The array includes one or more probes for each gene, and the 21 probes represent 19 genesH19NFE2ELF3KLHL41CABP7RAB26BEST4CECR5-AS1STON1HLA-DOADBPJAK3RDM1IFITM1ALDOCKLHL24ZC3H6BBC3ANGPT1
Genes (17): KLHL24, STON1, BBC3, ELF3, JAK3, RAB26, NFE2, KLHL41, BEST4, ZC3H6, IFITM1, ALDOC, DBP, ANGPT1, HLA-DOA, RDM1, CABP7
